Paper: PMC11273131
Source: Rummagene, which extracts columns of genes from supplementary tables. Genes are given as human symbols even where the study used another organism, and not in the table's order.

Column: fimmu-15-1402038.nxml-Table_3-Inheritance
Genes (24): AR, ARPC1B, CD3G, CD40, CD46, CD55, CORO1A, DOCK8, EPG5, FAS, FCHO1, IKBKB, IKZF2, LRBA, RAG1, RFXANK, RIPK1, SASH3, STAT3, TAP2, TNFAIP3, TNFRSF13B, TPP2, UNC13D

Column: fimmu-15-1402038.nxml-Table_3-Gene
Genes (7): BTK, C3, IL12RB1, IL2RG, LYST, NOD2, WAS
